Paper: PMC10982404
Source: Rummagene, which extracts columns of genes from supplementary tables. Genes are given as human symbols even where the study used another organism, and not in the table's order.

Column: Table1.XLSX-Table_S4-Unnamed_1
Genes (20): EEF1A1, EP300, H4C6, NPM1, RPL13A, RPL21, RPL23A, RPL4, RPL6, RPL7, RPL7A, RPL9, RPLP0, RPS18, RPS2, RPS20, RPS27, RPS27A, RPS3A, RPSA

Column: Table1.XLSX-Table_S6-Table_S4_Gene_expression_of_top_100_DEGs_on_ESCC_samples_compared_with_normal_esophagus_tissue_on_different_tumor_stages_I-IV
Genes (72): ACAP3, ACOT7, AGRN, AJAP1, ANKRD65, ARHGEF16, ATAD3A, ATAD3B, ATAD3C, AURKAIP1, B3GALT6, C1QTNF12, C1orf159, C1orf174, CCNL2, CDK11B, CEP104, CHD5, CPTP, DFFB, DVL1, ESPN, FAAP20, FNDC10, GNB1, GPR153, HES2, HES4, ICMT, INTS11, ISG15, KCNAB2, KLHL17, LRRC47, MEGF6, MIB2, MORN1, MRPL20, MXRA8, NADK, NOC2L, NPHP4, PANK4, PERM1, PEX10, PLCH2, PLEKHN1, PRDM16, PRKCZ, PRXL2B, PUSL1, RER1, RNF207, RNF223, RPL22, SAMD11, SCNN1D, SDF4, SKI, SLC35E2B, SSU72, TAS1R3, TMEM52, TNFRSF14, TNFRSF18, TNFRSF25, TNFRSF4, TP73, TPRG1L, UBE2J2, VWA1, WRAP73

Column: Table1.XLSX-Table_S6-Unnamed_1
Genes (71): ACAP3, ACOT7, AGRN, AJAP1, ANKRD65, ARHGEF16, ATAD3A, ATAD3B, ATAD3C, AURKAIP1, B3GALT6, C1QTNF12, C1orf159, C1orf174, CCNL2, CDK11B, CEP104, CHD5, CPTP, DFFB, DVL1, ESPN, FAAP20, FNDC10, GNB1, GPR153, HES2, HES4, ICMT, INTS11, ISG15, KCNAB2, KLHL17, LRRC47, MEGF6, MIB2, MORN1, MRPL20, MXRA8, NADK, NOC2L, NPHP4, PANK4, PERM1, PEX10, PLEKHN1, PRDM16, PRKCZ, PRXL2B, PUSL1, RER1, RNF207, RNF223, RPL22, SAMD11, SCNN1D, SDF4, SKI, SLC35E2B, SSU72, TAS1R3, TMEM52, TNFRSF14, TNFRSF18, TNFRSF25, TNFRSF4, TP73, TPRG1L, UBE2J2, VWA1, WRAP73

Column: Table1.XLSX-Table_S7-Table_S5_Gene_expression_of_100_DEGs_on_22_ESCC_and_11_normal_EC_samples_for_each_individual_samples
Genes (70): ACTB, ACTG1, ACTG2, AHNAK, ANXA1, AQP3, B2M, COL1A1, COL1A2, COL3A1, CRNN, CSRP1, CSTA, CSTB, DES, DSP, EEF1A1, EMP1, FLNA, FN1, FTL, HLA-B, IL1RN, KRT13, KRT14, KRT16, KRT19, KRT4, KRT5, KRT6A, KRT6B, LCN2, MAL, MMP1, MMP7, MUC21, MUC5B, MYH11, MYL6, MYLK, NEB, PERP, PIGR, PPIA, PPL, RHCG, RPL10, RPL37, RPL7, RPL9, RPLP0, RPLP1, RPS18, RPS2, RPS27, S100A2, S100A6, S100A7, S100A8, S100A9, SPARC, SPINK5, SPRR3, TAGLN, TGM3, TMSB4X, TPM2, TPT1, TTN, UBC

Column: Table1.XLSX-Table_S7-Unnamed_1
Genes (82): ACTB, ACTG1, ACTG2, AHNAK, ANXA1, AQP3, B2M, COL1A1, COL1A2, COL3A1, CRNN, CSRP1, CSTA, CSTB, DES, DSP, EEF1A1, EMP1, FLNA, FN1, FTL, HLA-B, IL1RN, KRT13, KRT14, KRT16, KRT19, KRT4, KRT5, KRT6A, KRT6B, LCN2, MAL, MMP1, MMP7, MT-ATP6, MT-CO1, MT-CO2, MT-CO3, MT-CYB, MT-ND1, MT-ND2, MT-ND3, MT-ND4, MT-ND4L, MT-ND5, MT-ND6, MUC21, MUC5B, MYH11, MYL6, MYLK, NEB, PERP, PIGR, PPIA, PPL, RHCG, RPL10, RPL37, RPL7, RPL9, RPLP0, RPLP1, RPS18, RPS2, RPS27, S100A2, S100A6, S100A7, S100A8, S100A9, SPARC, SPINK5, SPRR3, TAGLN, TGM3, TMSB4X, TPM2, TPT1, TTN, UBC

Column: Table1.XLSX-Table_S8-Table_S4_Gene_expression_of_1002_genes_that_were_consistently_aberrantly_expressed_DEGs_across_different_tumor_stages_I-IV_from_ESCC_samples
Genes (684): AAK1, AARD, ABLIM1, ACOT1, ACOT2, ACOT9, ACTN4, ADCY7, ADH5, ADSL, AFDN, AFF4, AGAP6, AGO2, AHDC1, AHNAK, AIDA, AIF1, AIP, AMZ2, ANKRD11, ANXA5, APC, APC2, APOL1, ARHGAP27, ARHGAP32, ARHGAP8, ARHGEF12, ARHGEF25, ARHGEF28, ARID1A, ARL16, ARL3, ARPC3, ASH1L, ASNS, ASXL2, ATAD2B, ATF4, ATF7IP, ATP5F1E, ATP6V0E1, ATXN7, B4GALNT1, BAG2, BAIAP2, BANF1, BARD1, BAZ2B, BCL9L, BDH2, BDP1, BEND5, BEND6, BIRC6, BORCS7, BRD4, BRWD3, BUD31, C19orf33, C1orf216, C1orf54, C3orf80, C4B, C6orf132, C8orf33, CALM2, CAST, CASTOR1, CCDC120, CCDC186, CCDC7, CCDC74B, CCL8, CCN2, CD200, CDC26, CDCP1, CDHR5, CDK11B, CDK12, CDKL5, CDO1, CEACAM1, CELSR2, CENPP, CENPV, CEP350, CETN2, CGRRF1, CHCHD2, CHD7, CHD8, CHKB, CHN1, CHRND, CIBAR1, CISD1, CKB, CMIP, CNOT1, CNOT12, CNPY4, COL24A1, COMMD6, COPS8, COX17, CRYBG1, CSNK1A1, CSNK1G1, CTNND1, CTSZ, CTTNBP2, CUEDC2, CXCL2, CXCL3, CYS1, CZIB, DDX6, DENND4C, DGCR6L, DHRS4L2, DNAJB5, DNAJC12, DNAJC19, DOC2B, DPH3, DSG4, DSP, DSTN, DTNB, DTX3, DUOXA2, DUSP13B, DUSP16, DYNC1I2, E2F6, EEF1A1, EEF1B2, EFCAB13, EFNA5, EHF, EID1, EID2B, EIF1AX, EIF3F, EIF4A1, EIF4A2, EIF5A2, ELK4, ELOC, ENTPD5, EOLA2, EP300, EPB41, EPB41L4A, EPHX4, EPN2, ESPL1, EXPH5, FADS3, FAHD2A, FAHD2B, FAM133B, FAM171A2, FAM3C, FAM50A, FASN, FBXL12, FBXL18, FCGR1A, FCGR3A, FERMT2, FEZ1, FHIP1A, FKBP10, FKBP1C, FKBP7, FOXF2, FOXK1, FUNDC2, GAN, GAPVD1, GATAD2B, GBP6, GCOM1, GIGYF2, GLA, GLT8D1, GNG11, GNL3L, GNPAT, GPHRA, GPN3, GPR157, GPR18, GPRIN2, GRHL3, GTF2H5, GTF2IRD2, GTF2IRD2B, GTF3C1, GTF3C6, GTPBP1, GYG1, H1-1, H1-3, H1-4, H1-5, H2AC11, H2AC13, H2AC20, H2AC21, H2BC11, H2BC13, H2BC15, H2BC18, H2BC4, H3-3A, H3C12, H3C4, H4C16, H4C3, HACD1, HAT1, HBA1, HES1, HIBADH, HIGD1A, HIKESHI, HIPK2, HIVEP1, HIVEP3, HLA-G, HMGB1, HMGCR, HMGN1, HMGN2, HNRNPA1, HNRNPA3, HNRNPDL, HOOK3, HPF1, HSD17B11, HSD17B7, HSF2, HUWE1, HYCC2, IFI35, IFI6, IFT43, IGFBP7, IKZF2, IL32, INCENP, INO80D, ISCA1, ITCH, ITGA2, ITGB1BP1, ITPR2, ITPRIPL2, KANSL1, KAT6A, KAZN, KCNE4, KDM4B, KIAA1958, KIF13B, KIF2A, KLF3, KLHL11, KMT2A, KMT2C, KMT2D, KREMEN1, LARP1, LCOR, LETM1, LGALS1, LILRB2, LIN54, LIPE, LNPEP, LOC122539214, LRBA, LRRTM2, LURAP1L, LY96, MAB21L3, MAGEA1, MAGEH1, MAGI3, MAK, MALL, MAP3K1, MAPK11, MARK2, MARVELD1, MARVELD2, MAVS, MBNL3, MFHAS1, MGA, MINPP1, MISO1, MKI67, MKLN1, MKNK2, MMD, MMP1, MORF4L1, MORN4, MRAS, MRPL10, MRPL33, MRPL36, MRTFB, MS4A4A, MTERF2, MTERF3, MTPN, MTRF1L, MUC6, MXRA7, MYBPH, MYCBP2, MYL9, MYO5B, NAALADL1, NBEAL1, NCOA2, NDUFA13, NDUFAB1, NDUFAF4, NDUFB6, NDUFV2, NFAT5, NFATC3, NFYB, NGDN, NHERF1, NHLRC2, NHSL1, NIPAL1, NME4, NNMT, NOP56, NOTCH2, NPAS2, NPIPA1, NPIPA5, NPM1, NPR3, NR1D1, NR2C2, NSD1, NT5C3B, NUDT2, NUTF2, OCLN, OGFRL1, OMG, OPN1SW, OSGEP, OSTC, OSTM1, P3H4, PAIP1, PAIP2B, PBXIP1, PCDH1, PCDHGA10, PCF11, PCGF6, PDCD4, PDCL3, PDLIM7, PDP2, PDZD2, PFDN4, PGBD1, PHACTR2, PHACTR4, PHB1, PHC3, PHYH, PIAS1, PIGBOS1, PJVK, PKHD1L1, PKIG, PKN1, PLA2G5, PLEKHA7, PLEKHM1, PLEKHM3, PLEKHN1, PLEKHO1, PMEPA1, PMM2, PMPCB, PNMA1, PNPO, POFUT2, POFUT3, POLR2A, POLR2G, POMGNT2, POMK, PON2, POP5, POPDC2, POU2F1, POU5F2, PPIA, PPP1R13L, PPP2R3C, PPP2R5B, PRADC1, PRDX3, PRKCZ, PRKD1, PRKDC, PRMT2IP, PRR12, PRR14L, PRSS22, PRTFDC1, PSMB4, PSMC1, PSMD4, PTBP3, PTGES3L, PTGS2, PTPN14, PUS7L, QSER1, RAB13, RAB32, RAB34, RAB3D, RAB8A, RAD51C, RAMP1, RANBP9, RAPH1, RASSF10, RBM12B, RBM47, REL, RELCH, RELL1, RFFL, RGCC, RGS16, RGS2, RGS4, RHEB, RHOQ, RIPK4, RNF130, RNF139, RNF169, RNF215, RNF225, RO60, RP9, RPL10, RPL10A, RPL13A, RPL18A, RPL21, RPL22, RPL23A, RPL26L1, RPL29, RPL3, RPL39, RPL4, RPL41, RPL6, RPL7, RPL7A, RPL9, RPLP0, RPS13, RPS15, RPS2, RPS20, RPS26, RPS27, RPS27A, RPS3A, RPS7, RPSA, RREB1, RSPH3, RWDD4, SACK1F, SAMD4B, SAMD5, SBF2, SBNO1, SCAF8, SCCPDH, SCG5, SDHC, SELENOT, SEPHS1, SERINC5, SERP2, SERPINE1, SFRP4, SFT2D2, SFTPB, SGCE, SGPP2, SH3BGRL, SH3BP1, SH3BP2, SH3PXD2A, SH3RF2, SHISA4, SHLD2, SHPRH, SLC16A13, SLC16A7, SLC25A14, SLC25A28, SLC25A33, SLC25A38, SLC39A13, SLC4A3, SLC60A2, SLC66A3, SLC7A1, SLFNL1, SMCR8, SMIM30, SMN1, SMN2, SMS, SNAPC5, SNRPC, SNRPE, SNRPG, SNX33, SP1, SPAG7, SPATA20, SPCS2, SPDYA, SPEN, SPG11, SPTBN2, SPTLC2, SRGAP3, SRP14, SRP9, SRPK1, ST13, STAG1, STMN3, STX17, SUMO1, SUMO2, SYNE2, SYNE3, SZT2, TAF11, TAF7, TAGLN, TAOK1, TCEA1, TCEAL3, TCEAL9, TCF20, TCF7, TCIM, TCP11L2, TEC, TET1, TET2, TET3, TFCP2L1, TG, THAP12, THEM4, THSD4, THY1, TIAM1, TJP1, TLCD2, TLE3, TM2D3, TMEM126B, TMEM14B, TMEM150A, TMEM154, TMEM184A, TMOD3, TMPPE, TMSB4X, TNFAIP6, TNNI2, TNRC6B, TNXB, TOR3A, TPBG, TPM2, TRAPPC4, TRIAP1, TRIM17, TRIM29, TRIM39, TRPC1, TSC22D1, TSNAXIP1, TTC7B, TTC8, TUBA1A, TULP4, TVP23C, UBE2V1, UBN2, UGT1A6, UGT1A7, UPF3A, UQCRFS1, UQCRHL, UROD, USF1, USF3, USP34, USP37, USP6NL, UTRN, VAMP5, VDAC2, VOPP1, VPS13D, VWA2, WASHC1, WASHC2A, WDFY3, WNK1, XCL1, XKR6, XYLB, YLPM1, ZBED6, ZBTB20, ZBTB7A, ZBTB7B, ZC3HAV1L, ZDHHC20, ZFP57, ZMIZ1, ZNF101, ZNF124, ZNF22, ZNF264, ZNF32, ZNF385A, ZNF410, ZNF430, ZNF460, ZNF462, ZNF551, ZNF552, ZNF557, ZNF573, ZNF587B, ZNF609, ZNF619, ZNF750, ZNF770, ZNF782, ZNF800, ZNF805, ZNRF1, ZRSR2
